Paper: PMC5221567
Gene lists read by software from the paper's tables and supplementary files (Rummagene). Names were converted to human gene symbols, whatever the organism studied; row order is not kept.

Column: v1.xml-Table_3-Experimentallyverified_target_miRTarBase
Genes (7): ACVR2B, CDX2, MAD2L1, NCOR2, PRMT5, RAC1, TGFBR1
